Paper: PMC10215584
Gene lists read by software from the paper's tables and supplementary files (Rummagene). Names were converted to human gene symbols, whatever the organism studied; row order is not kept.

Column: biology-12-00684.nxml--Gene_Symbol
Caption: finger protein 48 (ZNF48, down), and Interferon-induced protein with tetratricopeptide repeats 2 (IFIT2, down) (**Table 3**)  The DEPs in the rumen epithelium of goat kids in the MCA group compared with the MRC groupLOC102188949NANOS3OSBPL11Ovar-IDHRS7FAM71ALOC102169209C20H6orf141NEDD1CD276POLESPEM2GJA8CLEC4ATRPV4-SMC6GASK1ARABL3ATP1A3KRT71WWC2LOC106990122CHMP2BBOLA2CETN2LOC102182562FMNL3LOC101103862RTCAIFIT2ZNF48
Genes (24): ATP1A3 BOLA2 CD276 CETN2 CHMP2B CLEC4A DHRS7 FMNL3 GARIN4 GASK1A GJA8 IFIT2 KRT71 NANOS3 NEDD1 OSBPL11 POLE RABL3 RTCA SMC6 SPEM2 TRPV4 WWC2 ZNF48
